Paper: PMC8902884
Gene lists read by software from the paper's tables and supplementary files (Rummagene). Names were converted to human gene symbols, whatever the organism studied; row order is not kept.

Column: media-1.xlsx-Table_S3_Full_coincident_loci-Unnamed_10; media-1.xlsx-Table_S3_Full_coincident_loci-Unnamed_13
Caption: infection in our discovery data set of 423,358 UK Biobank (UKB) participants (see Methods, **Supplementary Table 1**)
Genes (6): TYK2, LZTFL1, PLEKHA4, ABO, PPP1R15A, MAPT
